Paper: PMC5908973
Gene lists read by software from the paper's tables and supplementary files (Rummagene). Names were converted to human gene symbols, whatever the organism studied; row order is not kept.

Column: Data_Sheet_4.XLSX-HCHWA-D_DEG_FDR_05-feature; Data_Sheet_6.XLSX-FDR_ranked_lists-HCHWA-D_subset_DEG; Data_Sheet_5.XLSX-FC_ranked_lists-HCHWA-D_subset_DEG
Caption: altered genes (FDR < 0.05) with both FC and FDR are provided in Datasheet **4**  Click here for additional data file
Genes (1874): AAGAB, AASDHPPT, ABCA3, ABCC12, ABCD2, ABCD4, ABCE1, ABHD13, ABHD16A, ABHD17C, ABHD3, ACACA, ACADS, ACADSB, ACAT1, ACBD3, ACIN1, ACLY, ACP2, ACSL6, ACTN1, ACTR1B, ACTR6, ACTRT3, ADAM11, ADAM12, ADAM15, ADAM33, ADAMTS3, ADAMTSL1, ADARB1, ADAT2, ADCK1, ADGRB1, ADM, ADPRHL1, ADRB1, ADSS2, ADTRP, AEBP1, AEBP2, AFF1, AFF3, AGA, AGK, AGL, AHCY, AHDC1, AHNAK2, AHSA1, AIF1, AJAP1, AJM1, AKAP12, AKR1A1, ALDH5A1, ALKBH2, ALOXE3, ALS2, AMIGO1, AMZ1, ANAPC1, ANGPT2, ANKRA2, ANKRD11, ANKRD12, ANKRD18B, ANKRD28, ANKRD37, ANKRD46, ANP32A, ANP32B, ANTXR2, ANXA1, ANXA5, ANXA6, AOC2, AOPEP, AP1B1, AP3M2, AP4B1, APBA2, APBB1, APEH, APH1B, APRT, AQP3, AQP9, ARF5, ARF6, ARFGAP1, ARFGAP2, ARFGEF2, ARFRP1, ARGLU1, ARHGAP29, ARHGAP42, ARHGAP5, ARHGEF9, ARID3A, ARL5A, ARL6IP6, ARMC6, ARMCX5, ARPC5L, ARSL, ARX, ASB13, ASIC2, ASL, ASMTL, ASPRV1, ATAD1, ATAD3A, ATF3, ATG14, ATG2A, ATG2B, ATG9B, ATN1, ATOH8, ATP1B3, ATP5F1A, ATP5F1B, ATP5MC1, ATP5MC3, ATP5PB, ATP5PD, ATP6V0E2, ATP6V1A, ATP6V1D, ATP6V1G1, ATP7B, ATP8A1, ATPSCKMT, ATR, ATRN, ATRNL1, ATXN2L, ATXN7L3B, AURKA, AUTS2, AVEN, AVIL, AVL9, B3GALNT2, B3GALT4, B3GALT6, B4GALT7, B4GAT1, B9D1, BACE2, BAG3, BAIAP2, BANF1, BANP, BAZ1A, BAZ2A, BBS4, BCAP29, BCAS3, BCCIP, BCKDHA, BCL6, BCL9L, BCORL1, BEND7, BEX2, BEX5, BGN, BHLHE40, BIRC6, BMI1, BPGM, BPHL, BRD4, BRF1, BRPF3, BST2, BTBD19, BTG1, BTN2A2, C15orf62, C17orf67, C17orf75, C19orf44, C1QL1, C1R, C1orf216, C1orf52, C1orf74, C20orf96, C2CD4A, C3orf18, C3orf62, C5orf24, C6orf118, C6orf47, C8orf76, C9orf40, CA10, CACNA1A, CACNA1C, CACNG7, CACNG8, CAD, CADPS, CALCOCO2, CALD1, CALHM1, CALM2, CALR, CAMK2B, CAND2, CAPN13, CAPN2, CARD9, CARNS1, CASP2, CASP4, CAVIN2, CBFA2T2, CBFA2T3, CBFB, CBLN2, CCAR1, CCDC102A, CCDC117, CCDC154, CCDC18, CCDC40, CCDC62, CCDC81, CCDC86, CCDC9, CCDC92, CCL2, CCN1, CCNA2, CCNQ, CCPG1, CCR6, CD44, CD99, CD99L2, CDC25B, CDC37L1, CDC42, CDC6, CDC73, CDH10, CDH18, CDK10, CDK11A, CDK11B, CDK12, CDK14, CDK2AP2, CDK5, CDK8, CDKN1A, CDKN1C, CDKN2B, CDKN3, CEBPB, CEBPD, CELF3, CEP112, CEP295NL, CEP43, CEP89, CFAP251, CFAP263, CFAP299, CFAP410, CFAP44, CFAP53, CFAP97, CFH, CFI, CFLAR, CGAS, CGNL1, CHADL, CHD8, CHERP, CHI3L1, CHI3L2, CHIC2, CHKA, CHL1, CHMP4B, CHN1, CHORDC1, CHRAC1, CHRNB2, CHST11, CHSY1, CHTOP, CIDEA, CIRBP, CISD3, CIT, CKAP5, CLASP2, CLASRP, CLBA1, CLCN3, CLCN4, CLCN5, CLDN15, CLEC18B, CLEC2B, CLEC9A, CLIP1, CLIP3, CLK1, CLK4, CLTC, CLTCL1, CLXN, CMIP, CMTM1, CMTR1, CNDP2, CNIH2, CNIH3, CNOT4, CNTFR, CNTN1, CNTN6, COA7, COL1A1, COL1A2, COL27A1, COL3A1, COL4A1, COL5A1, COL6A1, COL6A3, COL8A1, COLGALT1, COPG1, COPG2, COPS4, COPS7A, COQ4, CORO2A, COX14, COX15, COX19, COX5B, CP, CPNE4, CPNE7, CPSF3, CRABP2, CRAMP1, CREBBP, CREM, CRHR2, CRMP1, CRYAB, CRYM, CSF1, CSNK2A2, CSPP1, CSRNP3, CSRP2, CSTB, CTDNEP1, CTNNAL1, CTNNBIP1, CTTNBP2NL, CTXN1, CUTA, CUX1, CUX2, CX3CR1, CXCL2, CXXC5, CYB561D2, CYB5D2, CYB5R1, CYB5R2, CYP39A1, CYRIB, D2HGDH, DCAF6, DCAF8, DCC, DCHS2, DCUN1D3, DDB1, DDHD2, DDIT3, DDIT4, DDOST, DDX1, DDX24, DDX25, DDX28, DDX3X, DDX46, DEDD2, DEK, DENND2B, DENND6B, DEPDC5, DFFB, DGCR2, DHDDS, DHFR2, DHPS, DHX30, DHX34, DHX58, DIABLO, DIPK1A, DIPK1B, DIRAS2, DIS3, DIS3L, DISP3, DLAT, DLG3, DLG5, DLGAP4, DLL4, DMPK, DMXL1, DMXL2, DNAAF5, DNAH17, DNAH7, DNAJA1, DNAJA3, DNAJA4, DNAJB1, DNAJB11, DNAJB4, DNAJB5, DNAJB6, DNAJC13, DNAJC18, DNAJC2, DNAJC6, DNASE1, DND1, DNMT3A, DOCK3, DOCK4, DOCK6, DOK3, DOLK, DONSON, DOP1A, DOP1B, DOT1L, DPH2, DPP10, DPP8, DPY19L1, DRAXIN, DRD5, DSTYK, DTD1, DTNA, DUS2, DUSP1, DUSP18, DUSP8, DYNC1I1, DYNLT2, DYRK3, DYSF, DZIP3, E2F5, ECPAS, ECT2, EFNB1, EHD2, EHF, EID3, EIF1, EIF2B3, EIF3J, EIF5B, ELAVL1, ELAVL3, ELK3, ELK4, ELP3, EMC1, EMILIN1, EML1, EML2, EMX2, ENAH, ENDOD1, ENGASE, ENPP6, ENTPD4, EPHA10, EPHA4, EPHB2, EPM2A, EPN1, EPN3, EPS15, EPS15L1, ERBB3, ERBB4, ERICH1, ERLEC1, ERMARD, ERRFI1, ETV1, ETV3, ETV6, EVC2, EXOC1, EXOC2, EXOG, EXOSC3, EXT2, EXTL3, EZR, F7, F8, FABP5, FAHD2B, FAM131A, FAM131B, FAM133B, FAM149A, FAM153A, FAM163A, FAM193A, FAM222B, FAM43A, FAM50A, FAM53A, FAM76A, FAM81A, FANCC, FANCM, FAR2, FARP2, FAT3, FBRS, FBRSL1, FBXL14, FBXL16, FBXO25, FBXO30, FBXO32, FECH, FEN1, FERMT2, FERRY3, FGD5, FGF12, FGF13, FGFRL1, FH, FIBP, FIG4, FILIP1, FKBP11, FKBP14, FKBP4, FKBP9, FKBPL, FLACC1, FLCN, FLT1, FMN2, FN1, FNBP1L, FNDC9, FOCAD, FOSL2, FOXC1, FOXF1, FOXG1, FOXJ1, FOXJ2, FOXO4, FOXO6, FOXP4, FOXRED1, FPGS, FRA10AC1, FREM1, FSTL5, FTH1, FUCA1, FUT1, FXR1, FYCO1, FYN, G0S2, G3BP1, G3BP2, GAA, GABPB1, GABPB2, GADD45B, GALC, GALE, GALNT6, GAMT, GAS7, GBP1, GBP2, GBP3, GCDH, GCNA, GDPD3, GEM, GFPT2, GGT1, GHITM, GIPR, GIT1, GJB1, GKAP1, GLB1L3, GLDN, GLG1, GLIS3, GMPR2, GNA12, GNA15, GNB1, GNB3, GNG10, GOLGA4, GOLM1, GORAB, GOT1, GPAA1, GPANK1, GPD1, GPER1, GPIHBP1, GPNMB, GPR107, GPR137B, GPR146, GPR153, GPR35, GPR61, GPR68, GPX4, GRIA4, GRIK5, GRK3, GRK5, GRK6, GRM3, GSDMB, GSE1, GSG1L, GSS, GSTZ1, GTF2H5, GTF2IRD2, GXYLT1, H2AC8, H2AZ1, H4C2, H4C3, H4C9, HAP1, HAPLN3, HAPSTR1, HAUS3, HAUS7, HAUS8, HDAC4, HDGF, HDGFL3, HDLBP, HEATR5B, HEBP2, HECTD1, HENMT1, HERC1, HERC6, HERPUD1, HEXIM1, HGFAC, HIBCH, HIC1, HILPDA, HIPK2, HIVEP3, HLA-DMA, HLA-DMB, HLTF, HMG20B, HMGCLL1, HMGN1, HMGN5, HMOX1, HMOX2, HNRNPA0, HNRNPA2B1, HNRNPAB, HNRNPDL, HNRNPH1, HNRNPH3, HNRNPM, HNRNPU, HNRNPUL1, HP1BP3, HPDL, HPS6, HRH2, HS3ST2, HSD11B1L, HSD17B14, HSD17B7, HSD17B8, HSP90B1, HSPA12A, HSPA1A, HSPA1B, HSPA1L, HSPA4, HSPA4L, HSPA5, HSPA6, HSPB1, HSPB8, HSPD1, HSPH1, HTATIP2, HUNK, HYAL1, HYAL2, HYLS1, IBTK, ICA1, ID3, ID4, IDH2, IFIT1, IFITM2, IFNAR1, IFRD1, IFT70A, IFT80, IGF1R, IGFBP3, IGFBP7, IGSF22, IGSF9B, IKBIP, IL10RB, IL17RB, IL18BP, IL1R1, IL1RAPL1, IL6ST, IMMT, IMP3, INAFM2, ING1, ING2, INHBA, INPP5A, INPP5F, INSYN2A, INTS14, INTS8, IQGAP3, IRF1, IRF2BP1, IRF2BP2, IRS2, ISCU, ISG20L2, ITFG1, ITGA3, ITGA5, ITGAE, ITGB1BP1, ITGB3, ITGB5, ITM2B, ITPKB, ITPR1, ITPRIP, JCAD, JMJD4, JMJD6, JPH1, JUN, JUND, KANSL1L, KATNB1, KAZALD1, KBTBD4, KBTBD6, KCNC1, KCNC3, KCNE4, KCTD20, KCTD6, KDM1B, KDM3A, KDM6B, KDM7A, KHDC4, KIAA0232, KIAA0319, KIAA1549, KIDINS220, KIF17, KIF19, KIF1C, KIF22, KIF5A, KIF5B, KIFAP3, KIRREL1, KIRREL2, KIT, KLF6, KLHDC3, KLHDC9, KLHL12, KLHL13, KLHL14, KLHL2, KLHL29, KLHL35, KLHL4, KLHL6, KLRG1, KMT2C, KMT2D, KMT5A, KNTC1, KPTN, KSR1, KTN1, LAMB1, LAMB3, LATS2, LCA5, LCMT2, LDLRAD3, LENG9, LHFPL6, LIMD1, LIME1, LINGO3, LMAN2L, LMO2, LNP1, LNPK, LNX1, LONRF3, LOXHD1, LOXL2, LPGAT1, LRCH1, LRIG1, LRP10, LRP1B, LRPPRC, LRRC14, LRRC20, LRRC37B, LRRC8A, LRRFIP1, LRRIQ1, LSM12, LSM2, LSM8, LSMEM1, LSP1, LST1, LTBP2, LTN1, LY6H, LYAR, LYRM1, LYVE1, LYZ, MACO1, MADD, MAFF, MAG, MAGEH1, MAML1, MAMLD1, MAN1A1, MAN1B1, MANF, MAP10, MAP2K3, MAP3K20, MAP4K4, MAPK4, MATN2, MAX, MB21D2, MBD2, MBOAT1, MBTPS2, MC1R, MCF2, MCF2L2, MCL1, MCM4, MCM6, MCTS1, MDH1, MDH1B, ME3, MED28, MED6, MEF2C, MEGF8, MEI1, MERTK, METRNL, METTL26, METTL8, MFN2, MFSD11, MFSD2A, MFSD6, MGARP, MGP, MGST1, MGST3, MICAL3, MICOS13, MICU1, MIDEAS, MIEF2, MIER2, MIGA1, MKNK2, MLKL, MLLT1, MLXIP, MMP14, MMP17, MMS19, MNS1, MNT, MOAP1, MOB3A, MOB4, MOK, MORC2, MORN1, MPEG1, MPI, MPLKIP, MPP2, MPPE1, MPRIP, MRM1, MRPL38, MRPS18B, MRTFA, MSH4, MSI1, MSI2, MSL1, MSL2, MSN, MSX1, MT2A, MTCH2, MTHFD1, MTHFD2L, MTMR11, MTMR4, MTMR7, MTMR9, MTOR, MTR, MTSS2, MTX1, MUC6, MX2, MXD1, MYADML2, MYBPH, MYCBP2, MYH7, MYH9, MYO15A, MYO16, MYO9B, NAA16, NAF1, NALCN, NAPG, NATD1, NAV2, NBAS, NBEA, NCALD, NCAM2, NCAPG2, NCOA5, NCOR2, NDRG4, NDUFA10, NDUFA11, NDUFA13, NDUFA3, NDUFA5, NDUFA6, NDUFA9, NDUFAB1, NDUFAF1, NDUFB1, NDUFB10, NDUFB3, NDUFS1, NDUFS2, NDUFS7, NDUFV1, NEB, NEK6, NELFE, NELL2, NEU4, NEUROD6, NFAT5, NFIC, NFIL3, NFIX, NFKB2, NFKBIA, NFKBIZ, NGFR, NHLRC3, NHSL3, NIN, NIPAL3, NIPSNAP1, NIPSNAP2, NIT1, NKAPL, NKD2, NKX2-2, NLN, NLRX1, NMRAL1, NNMT, NOL6, NOL7, NOM1, NOMO1, NOMO2, NOP2, NOP58, NOP9, NOSTRIN, NOVA2, NPAS2, NPC1L1, NPIPB3, NPR2, NPTX2, NR2F2, NRGN, NRXN1, NSF, NSG2, NSMF, NSRP1, NT5C, NT5DC1, NTAQ1, NTN1, NUAK1, NUBPL, NUCB2, NUCLEOLIN, NUDC, NUDCD3, NUDT18, NUDT9, NUP133, NUP93, NUPR1, NUTM2D, NXF1, NXN, NXPH3, OAF, OBSL1, OGDH, OGDHL, OLFM2, OLFM3, OPA1, OPALIN, OPLAH, OPRK1, ORAI2, ORC3, ORC4, OSGEPL1, OTUB2, OTUD4, OTUD6B, OXCT1, OXR1, P2RX5, P2RY12, P2RY13, P4HA1, P4HA2, P4HTM, PABPC1, PABPN1, PAFAH1B2, PAK2, PALM, PAMR1, PAPOLA, PAPSS2, PAQR3, PARD6G, PARN, PARPBP, PASK, PATZ1, PAWR, PAXBP1, PBDC1, PBX3, PCCB, PCDH1, PCDH17, PCDH20, PCK1, PCMT1, PCNP, PCNT, PCYT2, PDE1A, PDHB, PDIK1L, PDRG1, PDYN, PDZD2, PEAK1, PELI3, PEX1, PEX11B, PEX16, PEX19, PEX7, PFDN2, PFDN6, PFKFB2, PFKFB3, PFKL, PFKM, PGAP3, PGBD4, PGF, PHACTR4, PHC3, PHF10, PHF21B, PHKB, PHKG2, PHOSPHO1, PIANP, PIGK, PIGQ, PIGW, PIK3R4, PIN1, PINK1, PIP4K2B, PIP5K1C, PITPNC1, PKM, PKNOX1, PLAGL2, PLCH1, PLCL2, PLCXD2, PLD4, PLEKHA3, PLEKHA4, PLEKHA7, PLEKHB2, PLEKHF2, PLEKHG4, PLEKHO1, PLIN2, PLK4, PLOD1, PLOD2, PLOD3, PLPBP, PLPP5, PM20D2, PMEPA1, PML, PMPCB, PMS2, PNMA2, PNMA6A, PNN, PNOC, PNRC2, POLA2, POLR1D, POLR2B, POM121C, POMGNT1, PPARD, PPCS, PPEF1, PPIA, PPID, PPM1H, PPOX, PPP1R11, PPP1R13L, PPP1R15A, PPP1R18, PPP2R5E, PPP4R2, PPP4R3A, PPP5C, PPP6R1, PPT1, PPTC7, PRAF2, PRC1, PRDM8, PRDX6, PRELP, PRKACB, PRKAG1, PRKAR1A, PRKCQ, PRMT2IP, PRMT7, PRODH, PRP4K, PRPF3, PRPF38A, PRPF38B, PRR14, PRR16, PRR22, PRRG3, PRRX1, PRSS53, PRSS54, PSEN2, PSMC3IP, PSMD13, PSMD14, PSME2, PTCD3, PTGES2, PTGES3, PTGS2, PTMA, PTMS, PTPDC1, PTPN12, PTPN2, PTPN21, PTPRD, PTPRK, PTPRM, PTTG1IP, PUF60, PURA, PWP1, PWP2, PXMP4, PXN, PYCR3, PYGB, PYM1, QRICH2, RAB11A, RAB13, RAB21, RAB27A, RAB35, RAB37, RAB39A, RAB3D, RAB3GAP1, RAB5IF, RAB7A, RAC3, RAD17, RAI1, RAMP1, RANBP1, RANBP17, RAP1GDS1, RASL11A, RAVER1, RBBP6, RBM11, RBM12B, RBM14, RBM25, RBM39, RBM43, RBM48, RBPMS, RC3H1, RCC1, RCC2, RCN1, RDH10, RDH13, REL, RELA, REP15, REPS2, REXO4, RFLNB, RFX1, RFX5, RFXAP, RGL3, RGS2, RHOBTB2, RHOJ, RHOQ, RHPN2, RILP, RILPL1, RILPL2, RIMBP2, RIMKLA, RIN3, RIOX2, RIPK2, RIPOR1, RIPOR3, RLIM, RMP64, RNF14, RNF144B, RNF170, RNF208, RNF217, RNF31, RNF5, RNFT1, RNFT2, ROBO2, ROCK1, RPL14, RPL28, RPL3, RPL37, RPLP1, RPS20, RPS25, RPS3, RPS6KL1, RPS9, RRAD, RRAGB, RRAGD, RRAS, RREB1, RRM2B, RSKR, RSRC2, RTN4IP1, RTN4RL2, RTP1, RXRB, RXYLT1, RYBP, S100A4, S1PR3, SACK1G, SAFB, SAFB2, SAMD1, SAMD4A, SAMD4B, SAP25, SARS2, SART1, SAT1, SBK1, SCAF1, SCAF4, SCARA3, SCFD2, SCG5, SCN1A, SCN2A, SCN8A, SCOC, SCRN2, SCX, SDHA, SDHB, SECTM1, SELENOK, SELENON, SEMA3C, SEMA3E, SEMA3G, SERBP1, SERP1, SERPINE1, SERPING1, SERPINH1, SERTAD1, SETD1A, SETD1B, SETD6, SETDB1, SFMBT2, SGK2, SGPP2, SH3BGR, SH3BP1, SH3GL1, SHANK1, SHANK2, SHANK3, SHE, SHISA6, SHISA9, SHKBP1, SIDT1, SIPA1L3, SIRT7, SIX4, SKI, SKIC2, SKIC3, SKIC8, SLAIN2, SLC11A2, SLC12A5, SLC12A7, SLC12A9, SLC16A10, SLC17A6, SLC25A10, SLC25A11, SLC25A12, SLC25A43, SLC27A4, SLC30A1, SLC30A9, SLC35B2, SLC35B4, SLC37A4, SLC39A10, SLC41A1, SLC43A1, SLC4A8, SLC5A3, SLC60A2, SLC6A15, SLC7A5, SLC8A1, SLX4IP, SLX9, SMAD1, SMAD4, SMAD7, SMARCB1, SMC5, SMG7, SMG9, SMIM10L2A, SMIM10L2B, SMIM3, SMNDC1, SMTN, SMU1, SNAP23, SNAPC1, SNAPC2, SND1, SNED1, SNORC, SNRK, SNRNP27, SNRNP48, SNRPN, SNTB1, SNTB2, SNX17, SNX3, SNX31, SNX33, SOCS4, SOD2, SOHLH1, SORL1, SOWAHB, SOX1, SOX2, SOX4, SOX9, SP110, SP2, SPACA6, SPACDR, SPAG5, SPATA2, SPECC1, SPEN, SPHK1, SPHKAP, SPIN3, SPINDOC, SPOCD1, SPPL2B, SPR, SPRY1, SPRY2, SPTLC2, SRD5A3, SREBF1, SREK1, SRGAP1, SRP14, SRP54, SRRD, SRRM2, SRRT, SRSF4, SRSF9, SSBP1, SSH1, ST8SIA6, STAC2, STAC3, STAT4, STC1, STC2, STK17B, STK25, STK40, STMN1, STN1, STOML1, STOML2, STRIP1, STX16, STX17, STX1A, STX2, STX3, STXBP5L, SUGT1, SULF1, SULT1A1, SUSD3, SUV39H1, SV2B, SV2C, SVEP1, SVOP, SWAP70, SYNC, SYT4, SYT7, SYTL3, TACC3, TAF1D, TAF3, TAF4, TAF6L, TAOK2, TAPT1, TARDBP, TBCB, TBCC, TBL3, TC2N, TCAP, TCEAL9, TCERG1L, TCIRG1, TDO2, TEAD2, TEAD4, TECPR1, TECPR2, TENM1, TENT4B, TENT5A, TEP1, TERF2, TET3, TF, TFDP1, TGFB1, TGFB2, TGFBR2, TGIF1, TGM2, THAP1, THAP2, TIMM17B, TIMP1, TK2, TKFC, TLCD3A, TLCD3B, TLCD4-RWDD3, TLE3, TLL2, TM7SF2, TMED9, TMEM125, TMEM129, TMEM135, TMEM150C, TMEM160, TMEM18, TMEM237, TMEM250, TMEM265, TMEM51, TMEM62, TMEM79, TMEM9, TMOD3, TMT1A, TMT1B, TMTC4, TMUB1, TMX1, TNFRSF10B, TNFRSF12A, TNFRSF1A, TOB1, TOB2, TOGARAM1, TOMM70, TOP1, TP53I11, TPD52L2, TPI1, TPM2, TPP1, TPRKB, TRA2A, TRAF2, TRAF3IP2, TRAM1, TRAM1L1, TRAPPC11, TRAPPC13, TRAPPC2L, TRAPPC9, TRIM14, TRIM2, TRIM25, TRIM27, TRIM3, TRIM36, TRIM37, TRIM5, TRIM52, TRIM56, TRIM8, TRIP10, TRMT13, TRMT2A, TRMT44, TRPC1, TRPM6, TRUB2, TSC22D2, TSHZ1, TSNAX, TSPAN8, TSR1, TST, TSTD1, TTYH1, TUBA1A, TUBA1B, TUBA4A, TUBB, TUBB3, TUBG1, TUBGCP2, TUBGCP5, TUT7, TWIST1, UBALD1, UBALD2, UBE2D1, UBE2H, UBE2R2, UBXN2A, UGDH, ULK1, ULK2, UNC13D, UPF3B, UQCRC1, UQCRC2, UQCRFS1, UQCRQ, URB2, URM1, UROD, UROS, USP11, USP28, USP42, USP5, UTS2R, VAMP5, VARS1, VASP, VAV3, VDAC2, VDAC3, VEGFA, VGLL4, VIM, VN1R1, VPS11, VPS16, VPS18, VPS33A, VPS33B, VPS35, VPS37A, VPS37B, VPS50, VPS51, VPS52, VPS54, VPS8, WAC, WARS2, WDR11, WDR24, WDR35, WDR36, WDR46, WDR54, WDR7, WDR75, WDR81, WEE1, WFIKKN1, WIZ, WNT2, WNT7B, WTAP, WWC1, WWTR1, XAF1, XBP1, XKR6, XPNPEP1, YAP1, YEATS4, YY1, ZBED6, ZBTB1, ZBTB22, ZC3H11A, ZC3H18, ZCCHC12, ZCCHC2, ZCCHC8, ZDHHC11, ZDHHC18, ZDHHC2, ZDHHC4, ZFAND3, ZFC3H1, ZFHX2, ZFHX3, ZFP36, ZFP36L1, ZFP36L2, ZFP69B, ZFYVE21, ZGLP1, ZIC2, ZIK1, ZMIZ1, ZMIZ2, ZMYND8, ZNF136, ZNF141, ZNF202, ZNF23, ZNF273, ZNF326, ZNF354B, ZNF366, ZNF37A, ZNF385A, ZNF395, ZNF417, ZNF430, ZNF431, ZNF449, ZNF48, ZNF493, ZNF512B, ZNF516, ZNF536, ZNF551, ZNF554, ZNF555, ZNF577, ZNF579, ZNF580, ZNF586, ZNF587, ZNF592, ZNF624, ZNF629, ZNF658, ZNF680, ZNF687, ZNF69, ZNF697, ZNF703, ZNF764, ZNF780A, ZNF785, ZNF786, ZNF789, ZNF800, ZNF808, ZNF829, ZNF837, ZNF844, ZNF846, ZNF852, ZNF865, ZNF891, ZRANB3, ZRSR2, ZSCAN22, ZSCAN26, ZSCAN31, ZSWIM9, ZYX

Column: Data_Sheet_2.DOCX-0-Name
Caption: RNA extracts as were used for RNA-Seq analysis and the primers listed in Datasheet **2**  Click here for additional data file
Genes (8): CX3CR1, GPD1, HMBS, HSPA1A, NPTX2, PDYN, RPL22, TBP
